Paper: PMC7584537
Gene lists read by software from the paper's tables and supplementary files (Rummagene). Names were converted to human gene symbols, whatever the organism studied; row order is not kept.

Column: 12520_2020_1199_MOESM3_ESM.xlsx-proteinGroups-Gene_names
Caption: Obtained proteomic results on peptide and protein level can be found in Supplementary Table **S2**  (XLSX 235 kb)
Genes (32): ADAMTS20 AHSG AMBN AMELX AMELY AXIN2 BLTP1 CLU COL1A2 DDHD1 ELANE ENAM ESYT2 FDCSP FGA GPR162 H4C1 HBA1 HSP90AA1 HSP90AB1 HSPD1 HTN1 KLK4 N4BP1 PDS5B PRDM4 PTMA SMR3B SPARC TMSB4X TTN VIM

Column: 12520_2020_1199_MOESM3_ESM.xlsx-peptides-Gene_names
Caption: Obtained proteomic results on peptide and protein level can be found in Supplementary Table **S2**  (XLSX 235 kb)
Genes (35): ADAMTS20 AHSG AMBN AMELX AMELY ATAD3B AXIN2 BLTP1 CLU COL1A2 CSN2 DDHD1 ELANE ENAM ESYT2 FDCSP FGA GPR162 H4C1 HBA1 HBB HSP90AA1 HSP90AB1 HSPD1 HTN1 KLK4 N4BP1 PDS5B PRDM4 PTMA SMR3B SPARC TMSB4X TTN VIM
